Paper: PMC9489100
Source: Rummagene, which extracts columns of genes from supplementary tables. Genes are given as human symbols even where the study used another organism, and not in the table's order.

Column: ERR-0001-2020.nxml--Unnamed_3
Genes (5): COPA, DNASE2, STING1, TREX1, USP18
